Paper: PMC4358726
Source: Rummagene, which extracts columns of genes from supplementary tables. Genes are given as human symbols even where the study used another organism, and not in the table's order.

Column: 12884_2015_Article_453.nxml--Unnamed_0
Caption: Participants fitting the requirement for each group (see Table **1**)  Description of focus groupsFGD1FGD2FGD3FGD4FGD5FGD6FGD7FGD8
Genes (6): FGD5 FGD6 FGD3 FGD4 FGD1 FGD2
